Paper: PMC13617687
Gene lists read by software from the paper's tables and supplementary files (Rummagene). Names were converted to human gene symbols, whatever the organism studied; row order is not kept.

Column: 13058_2026_2324_MOESM1_ESM.docx-4-Characteristic
Genes (36): ARID1A ARID1B ATM BRCA2 BRIP1 CCND1 CD79B CDH1 CDK12 ERBB2 ESR1 FANCA FGF19 FGF3 FGF4 FGFR1 GATA3 GNAS HOXB13 IKZF3 KMT2D MDM2 MYC NBN NF1 PPM1D PRKAR1A RAD21 RAD51C RARA RECQL4 RNF43 ROS1 SOX9 SPOP TP53
